Paper: PMC8724009
Gene lists read by software from the paper's tables and supplementary files (Rummagene). Names were converted to human gene symbols, whatever the organism studied; row order is not kept.

Column: 41388_2021_2006_MOESM12_ESM.xlsx-OMM1-Gene_names
Caption: SAMMSON binding to p32 and XRN2, 2 interaction partners previously identified in skin melanoma [**1**]  Supplemental Table 1
Genes (115): MACF1, RBM4, H1-2, RBMXL1, DHX9, SREK1IP1, HNRNPL, U2AF2, SF3B2, HNRNPA3, BANF1, SAFB2, RPL18, TRA2B, MYH9, SNRNP70, MRPL22, NUCLEOLIN, DDX5, HNRNPDL, MRPL49, SAFB, SRSF2, SLC25A6, HNRNPAB, ZCCHC17, MRPL43, H1-5, SFPQ, HNRNPC, RSL1D1, MRPL20, HNRNPU, DHX15, HSP90B1, PMEL, VIM, HADHB, H4C1, SRSF7, LMNA, VDAC1, RPL31, NONO, PCCA, DDX21, NPM1, KHDRBS1, RBMX, MRPL44, MRPL51, SRSF1, SYNCRIP, VDAC2, HNRNPH3, SRRM1, GAPDH, ENO1, SSBP1, MCCC1, MRPL4, HADHA, HNRNPH1, H1-1, HNRNPM, HNRNPA0, HNRNPR, TCOF1, RPL3, TARDBP, ATP5F1A, KIF23, ALYREF, PCCB, PCBP1, MATR3, ARGLU1, RPL7, PHB2, RBM14, RBM3, RPS2, SF3B4, HNRNPD, HNRNPA2B1, MRPL15, PTBP1, MRPS18A, MRPL21, MRPL13, HSPD1, HNRNPH2, RPL4, DDX39B, MRPL2, FUS, SLC25A5, ILF3, RPL15, PC, HSPA9, MRPL37, ELAVL1, SRSF9, SRSF3, RBBP6, HNRNPK, HNRNPF, KHSRP, SRSF6, SRRM2, RALY, U2AF1, RAB7A, TUFM

Column: 41388_2021_2006_MOESM12_ESM.xlsx-OMM2_3-Gene_names
Caption: SAMMSON binding to p32 and XRN2, 2 interaction partners previously identified in skin melanoma [**1**]  Supplemental Table 1
Genes (118): SSBP1, PMEL, HNRNPAB, LMNA, DDX5, HNRNPA3, HNRNPH3, HNRNPH1, NUCLEOLIN, U2AF1, ATP1A1, PC, RBM3, RBBP6, ELAVL1, SREK1IP1, RSL1D1, SUB1, RPL4, HNRNPK, HNRNPU, HSPA9, RBM4, H4C1, ZCCHC17, ALYREF, RBM39, RAB7A, HNRNPF, NONO, PARP1, ATP5F1A, MATR3, ATP5F1B, PCCA, MRPL43, DKC1, RPN2, SRSF3, SRRM2, HNRNPM, ILF2, SFPQ, PRKDC, ACO2, HNRNPDL, MRPL4, RPS2, HSP90AB1, MCCC1, FUS, MRPL13, SRSF2, FMR1, TARDBP, GAPDH, DHX15, THRAP3, TIAL1, HNRNPD, KHDRBS1, PUF60, PSPC1, SRRM1, SRSF1, DDX17, RALY, HNRNPC, HNRNPR, LRPPRC, HSP90B1, HNRNPA0, H1-5, FUBP3, SRSF6, MRPL20, PCBP1, ILF3, VIM, PHB2, FUBP1, SF3B4, U2AF2, SNRPA, NPM1, RNPS1, ARGLU1, MACF1, MRPL21, KHSRP, TCOF1, SSR4, HNRNPL, SRSF7, H1-2, DHX9, SLC25A6, BANF1, SLC25A5, SAFB, SAFB2, RPL7, SYNCRIP, RBMX, HNRNPA2B1, HNRNPH2, TRA2B, MRPL37, MYH9, RBM14, SNRNP70, ENO1, HNRNPUL2, MRPL49, PTBP1, SF3B2, TUFM, RPS7
